Paper: PMC11630937
Source: Rummagene, which extracts columns of genes from supplementary tables. Genes are given as human symbols even where the study used another organism, and not in the table's order.

Column: medi-103-e40798-s001.xlsx-S4_File-Targets
Genes (141): ABAT, ADCYAP1, ADH1A, ADH1B, ADH1C, ADRA1A, ADRA1B, ADRB2, AHR, AKR1B1, AKT1, ALB, ALDH5A1, ALOX12, APOD, AR, BAX, BCHE, BCL2, CA2, CALM1, CASP1, CASP3, CASP7, CASP8, CASP9, CAV1, CCNA2, CCNB1, CD163, CDC25B, CDK1, CDK2, CDKN1A, CHEK1, CHRM1, CHRM2, CHRM3, CHRM4, CHRNA2, COL1A1, CREB1, CTNNB1, CTSD, CYCS, CYP1A2, CYP3A4, DPP4, DRD1, EGFR, EGLN1, EPHB2, ESR1, ESR2, F2R, F3, F7, FABP5, FOS, FOSL1, FOSL2, GABRA1, GJA1, GOT1, GOT2, GSK3B, GSTA1, GSTA2, GSTM1, GSTM2, GSTP1, HIF1A, HMOX1, HSP90AA1, IFNGR1, IGF2, IL10RB, IL1B, JUN, KCNH2, MAOB, MAP2, MAP2K4, MAPK14, MAPK8, MDH1, ME2, ME3, MMP1, MMP10, MMP2, MMP9, MPO, MYC, NCOA1, NCOA2, NFATC1, NFE2L2, NFKBIA, NOS2, NOX5, NQO1, NR3C1, NR3C2, OAT, OPRM1, OTC, P3H1, P3H3, P4HA2, PCYT1A, PGR, PKIA, PLA2G4A, PON1, PPARD, PPARG, PPAT, PRKCA, PRKCB, PRSS1, PRSS3, PSMG1, PTGS1, PTGS2, RELA, RHO, RXRA, SCN5A, SDHA, SLC22A5, SLC25A10, SLC2A4, SLC6A4, TDRD7, TIMP1, TNFSF15, TP63, TPI1, VEGFA, WWOX
